Paper: PMC11097769
Source: Rummagene, which extracts columns of genes from supplementary tables. Genes are given as human symbols even where the study used another organism, and not in the table's order.

Column: WNL-2023-002525.nxml-Table_1-Gene
Genes (12): CACNA1A, CACNA1G, CACNA1H, CACNB4, CACNG3, CASR, EFHC1, GABRA1, GABRB3, GABRD, GABRG2, SLC2A1
